Paper: PMC11869681
Source: Rummagene, which extracts columns of genes from supplementary tables. Genes are given as human symbols even where the study used another organism, and not in the table's order.

Column: 12935_2025_3703_MOESM2_ESM.xlsx-Table_S1-Table_S1_A_list_of_E3_genes
Genes (893): AAMP, ABTB1, ABTB2, ABTB3, AHCTF1, AHI1, AHR, AIRE, AMBRA1, AMFR, ANAPC1, ANAPC10, ANAPC11, ANAPC13, ANAPC2, ANAPC4, ANAPC5, ANAPC7, ANKIB1, APAF1, AREL1, ARIH1, ARIH2, ARK2C, ARNT, ARPC1A, ARPC1B, ASB1, ASB11, ASB12, ASB14, ASB15, ASB2, ASB4, ASB6, ASB7, ASB8, ASB9, ATG16L1, ATG16L2, ATG5, AURKA, BACH1, BACH2, BARD1, BAZ1A, BAZ1B, BCL6, BCL6B, BFAR, BIRC2, BIRC3, BIRC7, BOP1, BPTF, BRAP, BRCA1, BRWD1, BRWD3, BTBD1, BTBD18, BTBD19, BTBD2, BTBD3, BTBD6, BTBD7, BTBD8, BTBD9, BTRC, BUB3, C10orf90, C17orf78, CADPS2, CBL, CBLB, CBLC, CBLL1, CBLL2, CBX4, CCIN, CCNB1IP1, CCNF, CCRL2, CDC16, CDC20, CDC20B, CDC23, CDC26, CDC27, CDC40, CDCA3, CFAP251, CFAP44, CFAP52, CFAP57, CHAF1B, CHD3, CHD4, CHD5, CHFR, CIAO1, CISH, CNOT4, COMMD3-BMI1, COP1, COPA, COPB2, CORO1A, CORO1B, CORO1C, CORO2A, CORO2B, CORO6, CORO7, CORO7-PAM16, CPNE1, CRBN, CREBBP, CSTF1, CUL1, CUL2, CUL3, CUL4A, CUL4B, CUL5, CUL7, CUL9, DAW1, DCAF1, DCAF10, DCAF11, DCAF12, DCAF12L1, DCAF12L2, DCAF13, DCAF15, DCAF16, DCAF17, DCAF4, DCAF4L2, DCAF5, DCAF6, DCAF7, DCAF8, DCAF8L1, DCAF8L2, DCUN1D1, DCUN1D2, DCUN1D3, DCUN1D5, DDB1, DDB2, DENND3, DIDO1, DMWD, DMXL1, DMXL2, DNAAF10, DNAI1, DNAI2, DNAI3, DNAI4, DPF1, DPF2, DPF3, DPH7, DTL, DTX1, DTX2, DTX3, DTX3L, DTX4, DYNC1I1, DYNC1I2, DYNC2I1, DYNC2I2, DZIP3, E4F1, EED, EFCAB8, EIF3I, EIPR1, ELOA, ELOB, ELOC, ELP2, EML1, EML2, EML3, EML4, EML5, EML6, ENC1, EP300, ERCC8, FAM53C, FANCL, FBH1, FBXL12, FBXL14, FBXL15, FBXL17, FBXL19, FBXL2, FBXL20, FBXL3, FBXL4, FBXL5, FBXL6, FBXL7, FBXL8, FBXO10, FBXO11, FBXO15, FBXO17, FBXO2, FBXO22, FBXO25, FBXO28, FBXO3, FBXO30, FBXO31, FBXO32, FBXO33, FBXO4, FBXO40, FBXO42, FBXO44, FBXO45, FBXO48, FBXO6, FBXO7, FBXO8, FBXO9, FBXW10, FBXW10B, FBXW11, FBXW2, FBXW4, FBXW5, FBXW7, FBXW8, FBXW9, FEM1B, FEM1C, FUS, FYCO1, FZR1, G2E3, GAN, GEMIN5, GNB1, GNB1L, GNB2, GNB3, GNB4, GNB5, GRWD1, GTF2H2C, GTF3C1, GTF3C2, GZF1, HACE1, HDAC4, HECTD1, HECTD2, HECTD3, HECTD4, HECW1, HECW2, HERC1, HERC2, HERC3, HERC4, HERC5, HERC6, HIC1, HIC2, HIRA, HLTF, HOXB4, HUWE1, IBTK, IFT122, IFT172, IFT80, ING1, ING2, ING3, ING4, ING5, INTS12, IRF2BP1, IRF2BPL, ITCH, IVNS1ABP, JADE1, KAT2B, KAT6A, KATNB1, KBTBD12, KBTBD13, KBTBD2, KBTBD3, KBTBD4, KBTBD6, KBTBD7, KBTBD8, KCMF1, KCTD10, KCTD11, KCTD13, KCTD17, KCTD2, KCTD21, KCTD3, KCTD5, KCTD6, KCTD7, KCTD9, KDM2A, KDM2B, KDM5A, KDM5B, KDM5C, KDM5D, KDM7A, KEAP1, KIF21A, KIF21B, KLHL1, KLHL10, KLHL11, KLHL12, KLHL13, KLHL14, KLHL15, KLHL17, KLHL18, KLHL2, KLHL20, KLHL21, KLHL22, KLHL23, KLHL24, KLHL25, KLHL26, KLHL27, KLHL28, KLHL29, KLHL3, KLHL30, KLHL31, KLHL32, KLHL33, KLHL34, KLHL35, KLHL36, KLHL38, KLHL4, KLHL40, KLHL41, KLHL42, KLHL5, KLHL6, KLHL7, KLHL8, KLHL9, KMT2A, KMT2B, KMT2C, KMT2D, LDB2, LLGL1, LLGL2, LNX1, LOC102724159, LONRF1, LONRF2, LONRF3, LRR1, LRRC41, LRSAM1, LRWD1, LTN1, LYST, LZTR1, MALT1, MAP3K1, MAPKBP1, MARCHF1, MARCHF10, MARCHF11, MARCHF2, MARCHF3, MARCHF4, MARCHF5, MARCHF6, MARCHF7, MARCHF8, MARCHF9, MDM2, MDM4, MED16, MED8, MGRN1, MIB1, MIB2, MID1, MID2, MIOS, MKRN1, MLST8, MNAT1, MSL2, MTF2, MUL1, MYCBP2, MYLIP, MYNN, NACC1, NACC2, NBEA, NBEAL1, NBEAL2, NEDD1, NEDD4, NEDD4L, NEURL1B, NEURL2, NEURL3, NFX1, NHLRC1, NLE1, NOL10, NOSIP, NSD1, NSD2, NSD3, NSMAF, NSMCE1, NSMCE2, NUP37, NUP43, NUP62, NWD1, ODAD2, OSTM1, PAAF1, PAFAH1B1, PAK1IP1, PATZ1, PCGF1, PCGF2, PCGF3, PCGF5, PCGF6, PDLIM2, PDZRN3, PDZRN4, PELI1, PELI2, PELI3, PEX10, PEX12, PEX2, PEX7, PHF1, PHF10, PHF14, PHF2, PHF21A, PHF8, PHIP, PHOSPHO2-KLHL23, PHRF1, PIAS1, PIAS2, PIAS3, PIAS4, PIK3R4, PJA1, PJA2, PLAA, PLRG1, PML, POC1A, POC1B, PPARA, PPARG, PPIL2, PPP2R2A, PPP2R2B, PPP2R2C, PPP2R2D, PPWD1, PREB, PRKN, PRPF19, PRPF4, PWP1, PWP2, RAB40A, RAB40AL, RAB40B, RAB40C, RACK1, RAD18, RAE1, RAG1, RANBP2, RASD2, RBBP4, RBBP5, RBBP6, RBBP7, RBCK1, RBX1, RC3H1, RC3H2, RCBTB1, RCBTB2, RCHY1, RFFL, RFPL4A, RFPL4B, RFWD3, RHOBTB1, RHOBTB2, RHOBTB3, RICTOR, RING1, RLIM, RMND5A, RNF10, RNF103, RNF11, RNF111, RNF113A, RNF113B, RNF114, RNF115, RNF121, RNF122, RNF123, RNF125, RNF126, RNF128, RNF13, RNF130, RNF133, RNF135, RNF138, RNF139, RNF14, RNF141, RNF144A, RNF144B, RNF145, RNF146, RNF148, RNF149, RNF150, RNF151, RNF152, RNF157, RNF166, RNF167, RNF168, RNF170, RNF175, RNF180, RNF181, RNF182, RNF185, RNF186, RNF187, RNF19A, RNF19B, RNF2, RNF20, RNF208, RNF212, RNF212B, RNF213, RNF215, RNF216, RNF217, RNF220, RNF222, RNF223, RNF225, RNF24, RNF25, RNF26, RNF31, RNF32, RNF34, RNF38, RNF39, RNF4, RNF40, RNF41, RNF43, RNF44, RNF5, RNF6, RNF7, RNF8, RNFT1, RNFT2, RPTOR, RRP9, RSPRY1, RWDD3, SART1, SCAF11, SCAP, SEC13, SEC31A, SEC31B, SEH1L, SETMAR, SH3RF1, SH3RF2, SH3RF3, SHKBP1, SHPRH, SIAH1, SIAH2, SKIC8, SKP1, SKP2, SLX4, SMU1, SMURF1, SMURF2, SNRNP40, SOCS1, SOCS2, SOCS3, SOCS4, SOCS5, SOCS6, SOCS7, SPAG16, SPOP, SPOPL, SPSB1, SPSB2, SPSB4, SRM, SSR3, STC1, STRAP, STRN, STRN3, STRN4, STUB1, STXBP5, STXBP5L, SYVN1, TAF3, TAF5, TAF5L, TBC1D31, TBL1X, TBL1XR1, TBL1Y, TBL2, TBL3, TEP1, THOC3, THOC6, TLE1, TLE2, TLE3, TLE4, TLE6, TMEM129, TMEM183A, TMF1, TNFAIP1, TNFAIP3, TOPORS, TRAF2, TRAF3, TRAF3IP2, TRAF4, TRAF5, TRAF6, TRAF7, TRAIP, TRIM10, TRIM11, TRIM13, TRIM15, TRIM16, TRIM17, TRIM2, TRIM21, TRIM22, TRIM23, TRIM24, TRIM25, TRIM26, TRIM27, TRIM28, TRIM3, TRIM31, TRIM32, TRIM33, TRIM35, TRIM36, TRIM37, TRIM38, TRIM39, TRIM4, TRIM40, TRIM41, TRIM43, TRIM45, TRIM46, TRIM47, TRIM48, TRIM5, TRIM50, TRIM51, TRIM52, TRIM54, TRIM55, TRIM56, TRIM58, TRIM59, TRIM6, TRIM6-TRIM34, TRIM60, TRIM61, TRIM62, TRIM63, TRIM65, TRIM66, TRIM68, TRIM69, TRIM7, TRIM71, TRIM72, TRIM73, TRIM74, TRIM8, TRIM9, TRIML1, TRIP12, TRPC4AP, TTC3, UBE3A, UBE3B, UBE3C, UBE3D, UBE4A, UBE4B, UBOX5, UBR1, UBR2, UBR4, UBR5, UCHL1, UFL1, UHRF1, UHRF2, UPF1, UTP15, UTP18, UTP4, VHL, VPS18, VPS41, WDFY1, WDFY2, WDFY3, WDFY4, WDHD1, WDR1, WDR11, WDR12, WDR13, WDR17, WDR18, WDR20, WDR24, WDR25, WDR26, WDR27, WDR3, WDR31, WDR33, WDR36, WDR37, WDR38, WDR4, WDR41, WDR43, WDR44, WDR45, WDR45B, WDR47, WDR48, WDR49, WDR5, WDR53, WDR54, WDR55, WDR59, WDR5B, WDR6, WDR62, WDR64, WDR7, WDR70, WDR72, WDR74, WDR75, WDR76, WDR77, WDR81, WDR82, WDR83, WDR86, WDR87, WDR88, WDR89, WDR90, WDR91, WDR97, WDSUB1, WDTC1, WIPI2, WRAP53, WRAP73, WSB1, WSB2, WWP1, WWP2, XIAP, ZBTB1, ZBTB10, ZBTB11, ZBTB14, ZBTB16, ZBTB17, ZBTB18, ZBTB2, ZBTB20, ZBTB21, ZBTB22, ZBTB24, ZBTB25, ZBTB3, ZBTB33, ZBTB34, ZBTB35, ZBTB37, ZBTB38, ZBTB39, ZBTB4, ZBTB40, ZBTB41, ZBTB42, ZBTB43, ZBTB44, ZBTB45, ZBTB46, ZBTB47, ZBTB48, ZBTB49, ZBTB5, ZBTB6, ZBTB7A, ZBTB7B, ZBTB7C, ZBTB8A, ZBTB8B, ZBTB9, ZC3HC1, ZFP91, ZMIZ1, ZMIZ2, ZNF106, ZNRF1, ZNRF2, ZNRF3, ZNRF4, ZSWIM2

Column: 12935_2025_3703_MOESM2_ESM.xlsx-Table_S2-Table_S2_A_list_of_the_top_10_expressing_E3_genes
Genes (84): ARK2C, ASB2, BACH2, BIRC3, BIRC7, C10orf90, CCIN, CORO2B, CORO6, DCAF12L2, DNAI1, DTX1, DYNC1I1, EML5, EML6, FBXO17, FBXO2, GNB4, HECW1, HERC5, HERC6, HIC2, KBTBD12, KDM5D, KLHL11, KLHL13, KLHL14, KLHL29, KLHL30, KLHL38, KLHL4, KLHL6, LONRF2, LONRF3, NBEA, NEURL3, NWD1, PDZRN3, PDZRN4, PELI2, PPARG, PPP2R2B, PPP2R2C, PWP2, RAG1, RNF128, RNF144B, RNF150, RNF157, RNF180, RNF182, RNF186, RNF217, RNF222, RNF223, RNF225, RNF39, RNF43, SH3RF2, SOCS2, SOCS3, SPSB4, STXBP5L, TLE2, TLE6, TNFAIP3, TRIM15, TRIM17, TRIM22, TRIM31, TRIM36, TRIM54, TRIM6, TRIM63, TRIM7, TRIM71, TRIM9, UCHL1, WDFY4, WDR17, WDR72, ZBTB16, ZBTB7C, ZBTB8B
